Paper: PMC7272655
Gene lists read by software from the paper's tables and supplementary files (Rummagene). Names were converted to human gene symbols, whatever the organism studied; row order is not kept.

Column: 41467_2020_16485_MOESM4_ESM.xlsx-Supp_Data_9-Unnamed_5
Caption: Deep resequencing of the 248 samples of wild and domestic sheep (Fig. **1**)  Supplementary Data 1-49
Genes (780): PLCB1, ATM, ABRACL, GAREM1, MATCAP2, HPSE2, TRHR, NME7, PPP3CA, GRM4, SRRD, GRM7, MALRD1, JAZF1, PDE10A, SOCS5, EEFSEC, TAF1A, DOCK11, VWA8, WRN, PTPN13, MSR1, ITGB6, GRID2, CCDC91, DHRS12, NRG3, INTS9, SDCCAG8, HNMT, BIRC6, TLK2, KCNQ5, SH3GL2, NEDD4L, PHKA1, UMAD1, ZNF582, LSMEM1, PUM3, JARID2, PDE9A, SIRT3, DNAH14, CNTNAP5, MNAT1, WDR7, MACROD2, PDPN, HFM1, GUCY1A2, SCN9A, NUBPL, TIAM1, NAIP, KLHL29, SOX6, MEGF10, CCSER1, GTF2E2, ST6GALNAC3, RHAG, ANO10, MYH9, PLCXD3, ASMT, DYNC1I1, KLHL5, WWOX, UBA2, EPHB2, CASP6, PSMD4, ZNF407, LRBA, LAMC2, SLC25A20, GNS, DNAJC11, CA8, NAA11, ZMAT4, PDE4B, TENM1, GLB1, MGAT4C, ARHGAP21, UNC13C, PPM1L, GRIN2A, WDR64, TRAPPC8, ZNF33B, MEI4, SERPINB8, CDH10, GALNT14, SCEL, SERINC5, HCN1, ADAMTS20, PTER, ENOX2, IFT80, NLGN1, ENTHD1, SASH1, CREB5, PADI2, JAKMIP1, WWTR1, PCDH9, KCNC2, CHCHD3, RPS6KC1, ERBB4, BLK, STX18, MED22, COL19A1, MDGA2, PACRG, IDO2, BTBD9, ANO4, CSMD2, ROS1, FHIT, PRIM2, LMO2, PBX1, MARVELD2, BLOC1S6, RNLS, PHLPP1, SYNE3, SLC25A43, ODAD2, PCDH15, SPAG17, ZCWPW2, TC2N, RRP15, ECPAS, LYST, CNBD1, GALNT13, DKK2, CALN1, MGAT5, KIAA1328, KCNH1, PLEKHH2, AP3B1, NBEA, TNFRSF4, MGAT4A, LRRIQ3, GKAP1, FAM184A, STXBP4, ARNT2, AIG1, SPATA6L, LTBP1, PCSK1, GLRB, BLTP1, FAR2, SLC26A8, CRTAP, NMD3, OPCML, SLC24A1, RPS6KA2, RSU1, FGF7, MBD5, ZNF827, COL28A1, QTGAL, FAM13C, MTUS2, LCORL, ATRNL1, CUTC, ALDH1A2, TINAG, UGT2A1, EIF3H, CTNNA3, PDZRN3, QTMAN, ARHGAP15, PDGFD, CADM2, LINGO2, USP6NL, EIF2AK3, EXT2, BAZ2B, LRP5, BCAS1, AKT3, NTPCR, RBMS3, CPNE4, PCLO, ZCCHC9, TMC5, SGCD, ZNF385B, ST8SIA6, DOK6, RFTN1, DMD, DPP10, CA10, SLC15A3, KATNIP, PPP2CA, GPC6, DNAAF4, ABCD3, MACF1, ADK, ACKR4, NEK5, IKZF1, WDR44, MS4A5, PLEKHB2, SAP130, ABCA5, DSCAML1, JMY, BAALC, TMEM161A, PCNX2, BICD1, GRIK2, DGKB, DIAPH2, DPY19L2, KLHL1, TBCA, ZNF691, NRAP, HPS4, CNGB3, TEC, KLF15, SCMH1, ARHGAP20, RFX8, HECW1, ABHD2, ARHGEF37, TMCC2, DOCK2, ME1, MAGI2, MPP2, FIG4, RCBTB1, GDPGP1, ALKBH3, LRP2, CASZ1, TNS1, LAMA2, SIPA1L2, GRIK4, MMP16, IL4R, TPD52L1, ABCA12, RIMBP2, SCHIP1, EIF3L, PPEF2, SRGAP1, CSMD1, DUSP29, CTNND2, RTCA, RCL1, SLC38A6, CERS6, ASAH1, DBX2, UGT1A4, COL14A1, PROKR1, SLX4IP, NSUN3, NAALADL2, SPSB4, CDH17, ADGRB3, CACNA2D3, CCDC93, SGCZ, ADAMTSL1, KIAA1671, LSAMP, PTPRC, MAN1A2, MCUB, THEMIS, SLIT3, PRUNE2, SLC24A3, SLC8A3, ASAP2, PRC1, FBXL3, FAM227B, DIAPH3, KIF13B, FRAS1, CAMKMT, STXBP5L, NAPEPLD, CNTN1, CHN1, CLOCK, EXOC4, HS3ST4, PTCHD4, UBASH3A, ABCG5, WDR70, ZNF175, NAV1, LRRC4C, STRA8, GABRG2, RXFP1, MLH1, ACOT13, CLSTN2, ATG7, ARHGAP10, AGBL4, PCNT, RABGAP1L, LRRC38, ATAD2B, ADAMTS6, ZNF423, SPATS2, NPAS2, SORCS3, FNDC3B, BCO2, DCAF13, KIAA0586, COL21A1, MORC1, PCCB, CELF2, RBFOX1, TMEM117, ELAVL2, ADAMTS12, QDPR, CERS3, CWC22, TNIP3, MEGF6, REEP1, MARK3, MME, SLC10A6, ANO6, PSD3, RSPO2, SKAP1, ITPR2, TRAM2, SGTB, HELZ, PLCH1, IL6ST, ALG14, XKR4, WDR48, SI, ARAP2, UGT1A3, SYT14, MCTP2, CDH18, MED13L, APP, FARS2, PRKCE, TBC1D5, ROBO2, COL4A6, TACR1, ADGRL3, GALNTL6, EPB41, UMODL1, CR1L, FRMD4B, CNTN5, CNTNAP4, KHDRBS2, WDR11, ANKS1B, PARD6G, TFDP2, NELL1, ZC3H12B, MATN3, UTP25, SRGAP3, CEP70, ANO2, PRKDC, ME2, ABLIM2, STK32A, EXD3, NTM, DOCK8, ENPP3, DOK5, ZDHHC14, PLEKHG1, PRKCA, VAV3, EPHA6, CMTM2, CLYBL, HMCN1, GLIPR1L1, USP48, SPHKAP, TLR8, TRIM31, MYO1D, PAK5, COP1, DYNC1LI1, ERCC3, SPATA6, NALF1, CPPED1, STAG1, SNTG2, EDIL3, NALCN, ETFA, WWC1, PHYHIPL, PXDN, UBAC1, SLCO3A1, COL6A5, CDYL, KPNA7, EXOC6B, SVEP1, SH3D19, MYO5C, RNF157, DLGAP2, PDE2A, BMP8A, MRPL13, TCF7L1, ORC5, DNAH6, SDR16C5, GRAMD2B, PLGRKT, PARD3, PDE6A, NCKAP5, PLCL1, AGBL1, SLC6A5, RHBDD1, NMNAT2, PTPRD, EVL, VWA3A, MICAL3, DCHS2, CPNE8, UNC5D, CDH8, DGKI, CNOT3, PLPPR1, CDH12, PEBP4, ASIC2, ANO3, THSD4, SPOCK1, TAFA2, SLC37A2, LRP1B, ANKDD1B, METTL24, CEP170, ADAMTS16, MTHFD2L, HS3ST5, RTN4, CHRM3, COL25A1, TLL1, TRDN, AK5, P4HA1, DAAM2, ZNF804A, PRMT3, TDRP, CSMD3, ROR2, KIF16B, KIFAP3, NRXN3, ASNS, MAG, COMMD9, ICA1, HSD17B2, SOX21, PCDH7, PNPLA4, GRIA4, ARB2A, UGT1A9, ARHGEF28, TDP2, DCC, TNIK, OSBPL10, KCTD1, PRKG1, DSCAM, PHF3, NTRK3, UBTD2, UPP2, SLCO1B3, CEP83, LCK, NKIRAS1, PLCB4, PEX1, NOS1, SUMO3, DEUP1, GDI2, ATXN7L1, PVRIG, FER, BMPR1B, MCOLN2, VPS8, SIK2, DNAH7, CTNNA2, RYR3, DSC2, ACAD11, VAMP7, MICU1, PIEZO2, CADPS2, NOL4, TBCEL, ADCY3, CDC123, DNAH5, CACNB4, AFG1L, TENM3, EFCAB6, CD28, PPFIA2, TLR1, CREB3L2, ZC2HC1A, PIBF1, PI4KA, ABCA6, LDB2, DPF3, NDST4, SLC26A7, PDE11A, TRIM35, DCLK1, BICD2, CRPPA, DCLK2, SHOC2, COMMD10, TTC39B, UGT1A6, PDE7A, PTPRT, ZFP69B, LARGE1, RSPO3, WASF1, OXR1, FMN1, MCCC2, DPP6, CNTNAP2, GULP1, MRPL35, ADAMDEC1, ZMIZ1, MX2, SORCS2, NEK10, ATIC, FBXL2, ARSG, ADAM23, SGMS1, FOXN3, THSD7B, FGGY, IGSF5, DLG2, ACOT9, PRICKLE2, HAP1, STK32B, RASAL2, FUT8, GABRR2, ERICH6B, NPHP3, FILIP1, PLD5, SLIT2, STXBP6, SCLT1, HIPK1, RIMS2, TLN2, PDCD10, FGD3, PAQR5, KCNMB2, BBX, FARP1, PDZD8, SCARB1, CAMK2D, ARSL, EGF, STK3, RGS9, ANKRD42, HCRTR2, MAP3K5, IMMP2L, GABRB1, SLC22A3, TMEM108, RASEF, DNAAF11, NLGN4X, FAM114A1, ITGA9, SKAP2, FSTL5, IPO8, NRXN1, SHROOM2, ABCB7, DAPK2, ASCC3, ANKRD46, NEB, SNX29, ELP1, UAP1, FREM3, SYN3, CCDC73, NOVA1, JAK2, IQSEC3, CRCP, LOXHD1, NBEAL2, CWC27, UNC93A, RAC1, CCDC148, TBC1D32, ZNF804B, SENP6, AQP11, ADGRE3, MTREX, GABRG3, RGS6, POLR1A, LY6G6F, GABRB2, DCT, CCDC7, LPAR3, SPIDR, SEC16B, KCNIP4, MAN1C1, UBASH3B, SFXN1, ADGRG2, ERC2, TMCO4, TRIM37, ASZ1, VTA1, PLA2G4A, MB21D2, MEGF11, KCTD16, ST8SIA1, HYDIN, STS, KDSR, ALK, TMEM164, COL24A1, WARS2, PELI2, KCNN2, NEO1, SMYD3, CDK14, PGPEP1L, MSH3, ROBO1, DPM1, CATSPERB, KCNMB3, ADGRG5, SUPT6H, DDAH1, SLC9A9, AGAP1, LDAH, FSTL4, FPGT, GPR158, NKAPL, KLHL20, KIAA1217, CCDC83, PIK3C2G, SORCS1, POLR3G, SH3KBP1, KCND2, MREG, GSK3B, CSNK1A1, DNAH3, HELLS, SPON1

Column: 41467_2020_16485_MOESM4_ESM.xlsx-Supp_Data_13-Unnamed_10
Caption: Deep resequencing of the 248 samples of wild and domestic sheep (Fig. **1**)  Supplementary Data 1-49
Genes (205): PNPLA7, TET2, GTF2IRD1, MRPS6, AP4E1, KBTBD3, POLH, SMOC2, SPINK8, RSL1D1, PDSS2, PDE6B, GSPT1, NUP58, SLC22A14, ITPK1, CUX1, TPPP, IDH3B, BCAP31, RFX3, PERM1, TRIM24, ZZEF1, ARRDC1, RPH3A, GAK, PYURF, ATP5ME, TRIQK, UHMK1, DNPH1, RASGRF2, CSMD3, BCO2, AR, RNF25, PPIL1, OPRL1, BNC1, OAS1, CD226, DPH7, BRD9, TTBK1, HERC5, SAMD11, GMDS, TEX12, XPO5, PDZD4, RNF24, P2RX7, GALNT7, EPHX3, SASH1, MAN2B2, TGS1, HAO1, CNTN4, CTBP1, HOXA11, LGALS1, NOL12, ARHGAP36, SH3GL3, ZMYND19, PPP6C, MBOAT2, LMF1, ADAMTSL3, TPD52L2, UPF2, RNPEP, TTLL4, ABCD1, SUMF1, PCGF3, MROH2B, RALY, PTPMT1, TMEM68, TSGA10, MRPL41, ELF3, SOX3, KDR, PTPN9, TIPE3, MBLAC1, AP4M1, SLC11A1, OAS2, CUL9, ITPR1, CTDSP1, XYLB, IL18, XAF1, EGFL7, FGF13, L1CAM, POLA1, MBIP, STARD8, DUSP9, USP37, WDR44, NME6, POLR3B, FKBP1A, SH2D1B, PDZD2, EBF4, PCYT1B, POLR1A, MITD1, SH3BP1, PPIP5K2, SLC49A3, PPP2R3A, DHODH, PAPSS2, SLC6A8, PARN, FBXO39, GALNTL6, TRIP13, NOP56, MCM7, CCDC62, TFCP2L1, PIGG, PRPF6, MYH11, LKAAEAR1, UCKL1, IGF2BP2, HIP1R, SOX18, DGKQ, NOC2L, SAMD10, KITLG, DNAJC5, FGFRL1, NKX2-1, ZKSCAN1, LEF1, AGMO, FLT1, PDXP, RGS19, CPLX1, TMEM175, HCFC1, STK36, NPBWR2, CNOT9, VPS37B, CHGA, SYN3, CHTF18, LIPT1, CNPY4, PIGY, ZNF142, ABHD16B, ZNF3, COPS6, HOXA13, IDUA, ZNF512B, SCAI, MTMR6, VIL1, ATXN7, SGCZ, KLHL17, NDE1, OPHN1, ATAD1, ZCCHC2, ZNF831, SPIDR, YIPF6, TAF6, TMEM239, GTPBP2, PI16, OTUD1, HTRA1, ZCCHC24, TCEA2, IFT81, THOC7, EDN3, CAMK4, PITPNM2, PLEKHN1, GTF2I, PNCK, AKAP9, KPNA6, CPXM1

Column: 41467_2020_16485_MOESM4_ESM.xlsx-Supp_Data_16-Unnamed_4
Caption: Deep resequencing of the 248 samples of wild and domestic sheep (Fig. **1**)  Supplementary Data 1-49
Genes (47): GTPBP2, MBIP, SGCZ, ITPK1, SMOC2, BRD9, HAO1, POLR3B, XYLB, LEF1, SH2D1B, KPNA6, SH3GL3, PDZD2, RASGRF2, ZKSCAN1, EGFL7, IFT81, GALNTL6, CUX1, TRIP13, SPIDR, MYH11, HERC5, MBOAT2, TTBK1, AGMO, SASH1, CUL9, PIGY, PITPNM2, PPP2R3A, CD226, NUP58, ZCCHC2, NOL12, PARN, TET2, DNPH1, MTMR6, ZZEF1, P2RX7, SUMF1, PYURF, LGALS1, ADAMTSL3, TPPP

Column: 41467_2020_16485_MOESM4_ESM.xlsx-Supp_Data_17-Unnamed_4
Caption: Deep resequencing of the 248 samples of wild and domestic sheep (Fig. **1**)  Supplementary Data 1-49
Genes (55): PYURF, NDE1, PDE6B, DHODH, IL18, KPNA6, PDZD2, SH3GL3, GAK, PDZD4, KBTBD3, NUP58, SYN3, FGF13, CPLX1, SLC49A3, TEX12, MTMR6, NOC2L, PPIL1, ATP5ME, PLEKHN1, KITLG, BCO2, MBOAT2, BNC1, AGMO, NPBWR2, KLHL17, PARN, AKAP9, TIPE3, PIGG, TPD52L2, IGF2BP2, ABHD16B, TRIM24, PIGY, SAMD11, ATXN7, ADAMTSL3, PERM1, OPHN1, CSMD3, ARHGAP36, GSPT1, PCYT1B, KDR, PCGF3, GTF2I, SGCZ, OPRL1, HERC5, MYH11, PPIP5K2

Column: 41467_2020_16485_MOESM4_ESM.xlsx-Supp_Data_20-Unnamed_10
Caption: Deep resequencing of the 248 samples of wild and domestic sheep (Fig. **1**)  Supplementary Data 1-49
Genes (40): TNRC6B, ZXDB, DGCR8, MAGT1, SLC28A3, ZNF185, PAFAH1B3, FGD1, PRICKLE3, TRMT2A, DCAF16, TSR2, ATRX, AFG2A, TIMM17B, ERF, ZNF711, ZDHHC8, PPP3CC, MECP2, SYP, INVS, CTNNA1, AMER1, DCAF6, HSPA4, SNX25, ERP44, ZNF644, RREB1, GPR161, CIC, PLP2, NCAPG, SLC35A2, PQBP1, POF1B, RANBP1, CCNY, NR6A1

Column: 41467_2020_16485_MOESM4_ESM.xlsx-Supp_Data_26-Unnamed_4
Caption: Deep resequencing of the 248 samples of wild and domestic sheep (Fig. **1**)  Supplementary Data 1-49
Genes (333): ZC4H2, HOXC11, PC, EVI5, ACVR2B, HOXC5, ZNF512B, NQO2, GFI1, PPP1R3F, PTK6, GLIPR2, GJD3, TP63, PRPF6, PFDN2, PPCDC, SCAMP5, CERT1, TMEM8B, OPHN1, IGFBP4, ABCD1, IRF4, NECTIN4, PRPS2, PPP1CB, CHTF18, CCL26, NFKB1, HOXC12, PI16, MECP2, PRICKLE3, TAF1, RCL1, ADAR, ITM2A, AR, KDM6A, KRABD2, TANGO6, SRSF4, TLR8, GALK2, EEF1A2, HOXC4, LCORL, KATNAL1, SLAMF7, ARMC7, CEACAM20, FBN3, ITPR1, ZNF831, PPP2R5B, FOXP3, VEGFA, NCKAP1L, GTF2A1, SENP3, EIF2S2, FAM227B, YIPF6, STARD8, RTEL1, RAI1, SHQ1, HEPH, HOXA11, C2CD4D, ARFGAP1, HOXA3, PHACTR3, CCDC136, CCNQ, GLMN, TRIM71, SDR42E1, RNASEK, CHIC1, TNFSF12, PPP1R3D, BCAP31, LEMD3, FAM217B, SLC16A8, SLC16A5, USP27X, RPS6KA3, HIP1, SRMS, TOP2A, WAS, SNN, MTM1, LARP4B, SPPL3, PICK1, FLNC, CRISP1, GPR156, FLT1, ARX, RALY, SPAG8, HINT2, GPR55, CEACAM16, LIME1, HOXC6, PDGFD, FAM184B, BCL6B, HMGCR, TRMT61B, COPS3, SLC16A13, TNFAIP3, CHRNA4, LAS1L, ACOD1, SLC9A7, DEDD, FAM120B, TEX11, SREBF1, ATP2B3, CHM, XYLB, SHBG, NLGN3, BPHL, KDM2B, RPL26, MPRIP, FLCN, SASH3, TPD52L2, EIF4A1, XAF1, GMDS, TXNDC11, GRB10, RASGRF2, MFSD6L, PAPPA2, TET1, NCAPG, NPR2, GGT5, KRT74, CEACAM19, UNC119B, FTSJ1, RALGAPA2, GPHA2, PAGE4, GABRA3, MGA, HOXC13, RECK, RIPK1, RBMX, RNF38, POLA1, ZC3H18, KCNQ2, GNE, HOXA10, PLP2, SLC6A8, MSRB3, SUV39H1, CACNA1F, CHST7, EVX1, DLL1, CYLC1, TNFSF4, DUSP9, DUSP22, MVD, BNC2, ZGPAT, TNS4, CCDC42, ARHGAP26, WNK3, ZBTB46, PPP1R1A, ARHGEF9, TLR7, GDPD2, CDH26, ALOX12, EDA2R, HOXA5, MYT1, PORCN, TDRD3, CDC6, SPDYA, MED12, FGD2, MTMR1, CRYBB3, CDC42BPG, MAGIX, CD68, GGT1, EDN3, PLPPR1, POPDC1, LRRC58, PLAAT5, SLC49A3, CRYBB2, PLD6, XPNPEP2, OXSR1, FAM221B, TSHR, RNF34, ATP1B2, PGK2, TMEM164, YY2, KCNE2, LRFN4, ZNF180, TBXT, BIRC7, LGALS12, THEM5, SLC38A5, RARA, NIT1, MTCH1, NT5C, RPAP2, MPDU1, CRADD, JPT1, HOXA13, KCP, ATG2A, KLHDC9, MYH10, SYCP2, TARBP1, ALDH1A2, TNFRSF6B, ARHGEF15, HOXC8, DCAF16, PIK3R6, KIF1B, RORC, FAM193A, WIPF2, CABP1, HOXA4, ODF4, HAS3, RNF213, USPL1, ARHGEF6, EHD1, FGF7, CCDC22, ATP5ME, MECR, CCL24, IL17C, GMEB2, COL20A1, SAMD10, IL10RA, CCL25, HOXA9, PNCK, MBTPS2, ABHD16B, SAT2, TP53, SYNDIG1L, CLTA, HOXA2, KLRF1, ZNF280C, MLEC, RCE1, IGSF23, SYP, GLIS1, DNAJC5, ARFRP1, SPIN4, RXFP2, UCKL1, INSM1, ATP6V1F, PPDPF, SNRPD3, KCNE1, MICAL3, FBXO39, CCR4, IRF2BP2, PDE6B, STMN3, RRM1, PDE1B, HOXA1, STON2, CCIN, SMIM11, TOM1L2, DACH2, LIN28B, SLC16A11, TNFSF13, SOX15, OSM, UBE2D3, PLAG1, LIF, IRAK1, FXR2, KRT71, SOCS2, ERCC6L2

Column: 41467_2020_16485_MOESM4_ESM.xlsx-Supp_Data_27-Unnamed_4
Caption: Deep resequencing of the 248 samples of wild and domestic sheep (Fig. **1**)  Supplementary Data 1-49
Genes (52): ACOD1, FAM184B, NPR2, FOXP3, SREBF1, INSM1, RALGAPA2, GTF2A1, PLAG1, CDC6, PAPPA2, UBE2D3, PDGFD, RXFP2, MBTPS2, HOXA10, SPAG8, PDE6B, IGFBP4, HINT2, PDE1B, CACNA1F, LEMD3, BNC2, RTEL1, GRB10, KATNAL1, SHQ1, ITPR1, HOXA11, HAS3, ARHGAP26, TSHR, EDN3, HOXA13, SLC9A7, TP53, SYCP2, SOCS2, HOXA2, RARA, NCAPG, HOXA4, TANGO6, HOXA1, KDM6A, RALY, MSRB3, CDH26, FLT1, GALK2, EDA2R

Column: 41467_2020_16485_MOESM4_ESM.xlsx-Supp_Data_34-Unnamed_5
Caption: Deep resequencing of the 248 samples of wild and domestic sheep (Fig. **1**)  Supplementary Data 1-49
Genes (453): RPL27, CIMIP2B, ATOH1, RAB32, HILPDA, NAALADL2, RHOC, SNCAIP, RABGAP1L, CTNNA3, ANKFN1, MYH7, MEIKIN, LDLRAD2, TDRD10, ZNF687, PHF14, POU6F1, SKAP1, PTCHD1, GALNS, DISP1, SNAPC2, ESPL1, ADGRB3, ECE1, NXPH1, CACNA1E, GLRA2, CCDC191, UBA52, ACTN4, TTBK2, SEL1L3, CBFA2T3, OSBPL9, TP63, DIAPH3, CAMTA1, SENP3, ZDHHC23, SASH1, ABCD4, MAMLD1, KRT5, SEMA3D, COL23A1, ACSL6, CUBN, MECOM, NWD2, RUFY2, RASGRF2, SESTD1, NFE2, UBE3C, FBXL18, SEC14L2, HSF5, PRR36, ATF7, CEP85, CACNA2D3, AMMECR1, SKAP2, BRCA2, SHMT1, DCC, NF1, EFR3A, RGMA, ATP5PD, DEFB134, MED12L, ARHGAP18, DGKG, KPNA6, FAM13A, ACSF3, GRIN2D, VEPH1, ANKS1B, PTX3, GPR55, GTSF1, TMEM51, RASGEF1B, KHDRBS3, TACC2, ZNF827, CBX5, OSM, ORC6, ULK1, RFX5, CAMK2D, MBOAT2, HECW2, PGM2L1, MFSD6, PAX4, IFI35, MYT1, KCNG1, DAAM1, URB2, SPAG1, CNTN4, GPBAR1, PDZRN3, SLC26A4, SYTL3, PDLIM5, KCNJ14, PLA2G4A, ATAD1, KCNB1, EPHB1, TNFSF12, IGF2BP2, LGALS12, TGFBR3L, CTXN1, MIEF2, ABTB2, GALK2, SCFD1, DICER1, CHST8, RSPO2, RUSC2, ARID5B, PAPSS2, ACVR2B, TIMM44, MTM1, ADGRL3, EFNA5, NNT, JAK1, GOT2, PKD1L2, SYTL5, EBF1, LAMC2, CCDC34, PLEKHB2, PTGES3L, C2CD3, PSD3, EPHA6, VPS13B, KATNIP, EPHA5, MPC1, DYNC2I2, NRXN3, GK5, EIF3H, RYR2, TAF4B, MTF2, SLC61A1, TRIM24, LEMD3, PPME1, CDH13, MOCS3, EVI5L, GAREM1, TECPR2, TMEM163, CRLF1, ARF5, CLEC16A, TMPRSS4, PAFAH1B3, TPD52L2, SP7, PDGFD, AGMO, DNAH14, TANGO6, CTNNA2, TEX11, PRKG1, GRWD1, GABBR2, ZFAT, KCNH8, SCMH1, OPRL1, FER1L6, PAQR5, DBX2, HIBADH, HHLA1, PEX5L, PDE1C, USH2A, HERC5, AFDN, AFG2A, EDIL3, MTMR9, MADD, TOX, PCCB, KLHL35, MYO3B, WWOX, SLC46A3, GLIS3, NLRC4, CUL5, ASNS, NRG3, ZNF804A, ARPC2, NKX2-6, CHRNB2, ACTB, ZSWIM6, TIPE3, PAGE4, PRR19, PAPPA2, SNX20, DYM, RNF43, RPF2, TOP3A, MC2R, LINGO2, ACER3, CADM2, AAAS, GHR, KCNQ3, PPP1R12A, TMBIM1, VSX2, HLCS, OTOGL, TGS1, WDFY4, PEAK1, KDM4C, CD247, NSF, MED13L, DPM1, HNRNPA1, RNF213, AK5, FSCN3, VAT1, VPS35, WDR75, NBEAL2, OC90, SLC41A1, TMEM62, MYLK3, BLK, TSPAN12, ANTXR1, SPN, HACE1, PNKD, ASAP1, CCDC12, EXOC6B, MIPOL1, STAG1, ARHGEF28, TPRG1, ZCCHC14, DAB1, RBM5, TNFSF8, PSMC1, TRMT10A, PIGY, CREB3L2, MTTP, GRID2, LYN, BEND6, AQP4, HSPG2, ATG101, ARHGAP21, QPRT, TCF3, PTPRD, MAP2K7, AP5M1, ADAR, POU2F1, RNF139, GCNT1, LIF, LRP1B, FMN1, CHRNA7, CEP83, PPP1CB, CACNA2D1, PARPBP, ITGA5, SRGAP2, RPS6KA2, EDAR, TESK1, LTBP1, MEIS2, PYURF, ANO4, ASTN1, MARCKS, DIAPH2, KXD1, ADK, LRRC8E, ACOXL, CADPS, SMCR8, KCTD2, EYA1, SPIDR, ZNF451, WDR59, ORC5, LMF1, EID3, NPBWR2, SPPL3, GALNTL6, WDR43, GNAQ, RBFOX1, NUP214, ANO3, SGCZ, SV2B, ARHGEF4, TTC28, SMUG1, BLVRA, DLG2, ARID1B, TMEM145, ADGRB1, CAV2, IFT81, TSHR, FRYL, MEGF8, SH3GL3, FRMD5, YIPF7, RARG, DGKB, ZRANB3, PID1, SMARCAD1, CYTH2, TMEM117, HS3ST5, MAP3K4, RIGI, PGM5, NRDE2, TXNRD1, ABHD16B, CPEB4, KCND2, POMP, FKBP8, KIF13B, TNFSF13, CCSER1, TMEM132D, AAMP, ADAMTS5, CLIP2, P4HA3, KRT77, GARIN1A, WDR47, AFF4, UNC5D, PCMTD2, TRAPPC10, TIAM1, RND2, FGF7, NKD1, WDFY3, NRIP3, SCFD2, HIBCH, PTEN, RUNDC1, PTGR2, MORC3, SOBP, VPS16, PFDN5, FAM227B, LMBR1, MET, MAGI2, ATP10B, TBX19, TMEM39B, CHST15, GPBP1, FER1L5, KIF23, ABCC11, DIS3L2, IQUB, CD72, FLII, LIN28B, ITGB7, KRT1, KRT71, RCL1, ROBO2, NEGR1, KCNAB1, MGAT4C, SEC24D, ZFP30, PI4KB, INPP1, LRRC1, LPCAT1, SPATA18, CIC, GARIN1B, CCDC91, LPIN2, ASS1, LIPC, INTU, GNA14, NEDD4L, SCUBE2, PDZD2

Column: 41467_2020_16485_MOESM4_ESM.xlsx-Supp_Data_35-Unnamed_5
Caption: Deep resequencing of the 248 samples of wild and domestic sheep (Fig. **1**)  Supplementary Data 1-49
Genes (441): HLCS, NATD1, COL1A1, FER1L6, PRUNE2, LMO7, TXNRD1, PBLD, TMEM132D, MSRB3, CADPS2, CSMD3, ZRANB3, STAG1, GRTP1, SLC12A8, TMEFF2, LRIT2, MAGI2, GPC6, ACSM1, PHLPP1, ADGRB1, GLUL, IQGAP1, NWD2, MBIP, NEGR1, ABCD4, EBNA1BP2, RASGRF2, PXMP4, PIGU, GAREM1, OXCT1, NUDCD3, SETBP1, PTX3, FXYD4, EML4, FAM124B, RAB14, APOBEC3F, PTPRD, MLPH, CYTH2, GINS3, PDE5A, STIM1, PRRC2C, IGSF23, SLC9A9, BRD10, SIL1, OXSR1, SGCZ, LRP1B, DLG2, ADAMTSL1, SOCS2, ACOXL, RABGAP1L, SCAPER, ANGEL2, PCDH7, GRAMD1A, STX18, DISC1, RIPPLY2, NLRC4, DDX51, BCL2L11, PTGES3L, RASA1, RGSL1, ABL1, VAT1, RASGEF1B, HPSE2, SNTA1, CFAP144, NOC4L, CD79A, P2RX7, CDK5RAP1, NETO2, GPATCH3, EDA, SDCCAG8, RHBDD1, SLC26A4, GALNTL6, ADAMTS17, AGMO, RUNDC1, CPED1, GRM8, PRKG1, CHST12, HECW1, PEX5L, ADGB, AKAP12, CA10, NPR3, SIPA1L3, PGAP1, NKD1, WWOX, SMYD3, NRXN3, GRID2, ZBTB44, GRWD1, EFCAB6, BBX, PATJ, ATG10, ANO3, RUFY2, DYM, HMCN2, FRMD5, NBAS, UNC5C, CAMTA1, KIAA1217, CNTRL, CEP128, RNASE4, FBXO6, ARHGEF1, FRMPD1, KCNH5, CNGA3, ADK, RXFP2, EBF1, BCAS1, VSTM4, LAPTM5, SEC22B, SLCO5A1, YIPF7, ASNSD1, ASXL2, FGD3, BMP4, FAM170B, BLVRA, IQUB, ZDHHC17, PEX14, GRIFIN, PNISR, NRG3, KCND2, KIFAP3, NRXN1, SNTG1, TXLNA, VEPH1, BICC1, CCDC28B, IQCC, NOL9, CCDC91, TBC1D22A, VOPP1, WIF1, DNAJC6, SLC6A4, TTLL6, GPN2, PLCB1, KATNIP, PLEKHG5, LINGO2, GABBR2, GHR, OTOGL, ADGRD1, DGKG, SFN, DIAPH3, GARNL3, TRAPPC9, RPL27, ATP5ME, ASS1, LTBP1, DACH1, JPH1, NRDE2, EDEM2, MYO3B, PSD2, PAPPA2, ARID1B, CPA3, UBE3C, DNAJC13, FAM135B, ATM, CSRP2, EXOSC2, URB2, ARNT, CTSK, FSD2, SLC2A8, ATP10D, MAF, NOX3, BORA, GDAP1, ITPR1, ZFP30, MAD2L2, POLR1A, RTKN2, SCN1B, BRAF, VIPR2, SLC22A14, GLI3, BLMH, IQGAP3, COQ3, KDM4C, AKR1D1, TRDN, KCNJ6, NECAB3, LRSAM1, WDFY4, MRPS14, SLC9D1, SLC24A2, ATP6V0D1, SDR16C5, ARHGAP18, MTA3, KATNAL1, PCSK5, FEZF1, DNAH5, ANKS1B, TCTN3, SMG6, PID1, ZNF536, AKT1, ERC2, CNFN, GRM4, KCNJ14, CWC27, E2F1, ULK2, ADGRB3, LPAR1, AFF2, AP3B1, SRR, HOXB13, SLC49A3, LEMD3, ELOVL6, IL9, FNDC3A, UBE2Q2, MGAT4C, PSMD4, KRT17, SLC30A7, TIAM1, BMPR1B, LGR5, KCNT2, ALDH1A2, CHMP4B, TSHR, BTBD9, COL19A1, ASXL1, CTNNA2, WHAMM, HS3ST5, IFI35, GRM3, TFCP2L1, NOD2, CA6, CADPS, WWC1, PDE3A, ZDHHC18, LDLRAD4, BNC1, GRIN2D, POC1A, EIF2AK3, MEGF6, ADPRHL1, LIPE, DNAH12, SYNE1, RPL12, DIS3, SLC38A11, FAM78B, SNAI2, ALDH18A1, GTF3C3, MCUB, ZZEF1, FLNB, EVA1C, RNF213, KRR1, MAP2K3, PECR, CFAP57, TENT5C, NFIB, PCCB, TMEM163, CCSER1, CLASP1, SIT1, SLC47A2, SLC66A3, CREB3L2, NKAIN2, SLC22A8, UBE2E3, MEGF8, PLSCR4, YIPF4, TSGA10, ANKRD44, ALDH3A1, CDH13, CD72, FSTL4, ANTXR1, LRRC8A, SUMF1, CDCA4, TMC2, TNN, KRT71, TMEM62, HADH, TADA1, STARD13, SLC2A13, LEF1, GPR157, SRBD1, NSRP1, FER1L5, F13A1, KDELR1, CHCHD7, SCMH1, PARD3B, THAP7, NRG2, TNIK, FYB1, OSBPL1A, PLPPR1, FUBP3, PNPLA3, ACVR2B, PODXL, TNS3, GLIPR1, IDUA, ARHGEF4, TMEM45A, ROBO2, RAMP3, DCC, NDUFB2, SLC25A48, PLPPR5, GULP1, RPAP2, PDE6B, EPHB1, PRDM12, EIF4G2, NRIP3, CYLD, RND2, CAB39L, STOX2, HNRNPH3, KIT, NCOR2, CYP2E1, ANO4, TINAGL1, FMO5, PKD1L2, SYNGR4, GPC5, AFAP1L2, NTRK3, MEIKIN, EPHA6, ALMS1, NEDD4L, CDC42BPA, KPNA6, TTC21B, SHISAL1, KANK1, NTF3, TGS1, TEDDM1, HELB, VRTN, FRMD4A, SUGCT, PHYHD1, AHNAK2, PUM3, NPAS3, ACAP2, ADGRL3, CTBP2, PIGN, ZNF79, PIEZO2, PCBP2, NRIP1, IL23R

Column: 41467_2020_16485_MOESM4_ESM.xlsx-Supp_Data_38-Unnamed_2
Caption: Deep resequencing of the 248 samples of wild and domestic sheep (Fig. **1**)  Supplementary Data 1-49
Genes (222): SLC40A1, KCNQ2, NRXN3, AFG2A, OPRL1, GBE1, SCUBE2, HPGDS, ANGPT4, EXOC6B, NCOA2, NRIP1, ATF6, GRB10, HILPDA, CTBP1, POLR1A, KRT1, PAPSS2, CDH13, STAG1, ACSL6, HOXD3, KRT71, PDGFRA, TP63, TGS1, UBE2Q1, SLC19A1, SLC16A10, SOD2, BCL2L11, VEGFA, TSHR, NRCAM, POC1A, CSF3R, KIAA1217, PHLPP1, DGCR8, HOXD8, NPR2, ACTN4, GARIN1B, IL6R, SEC24D, DICER1, IRF2BP2, ARL4A, WHAMM, BRAF, PTGS1, ARPC2, CAMK1D, CNOT3, NOTCH2, HOXD9, SENP6, SMPX, LEMD3, TDRD10, DAB1, ATM, HSD17B1, KATNAL1, PAH, IGF1, GLIS3, DNM3, MLPH, PDGFD, HSPG2, FGF18, PCBP2, HOXD10, CSRP2, SGCZ, SYNDIG1L, RND2, RGMA, ZNF687, PPP1R12A, MITF, EYA1, KCNN3, TOX, TIAM1, CLMP, NCOR2, SND1, PPARGC1A, SLC26A4, TSC1, LRRC15, ZSWIM6, IGF1R, PHF14, PCSK5, KRT17, NEDD4L, TGFB3, CHRNB2, BRCA2, RYR2, PRKCA, KRT74, FLNB, SPP1, WDR59, KRT77, DSG4, HOXD1, PDE4B, ADAR, CFAP57, BICC1, PTEN, DSG2, VRTN, CFLAR, LIF, EPHA5, PDZK1, ALOX5, CYLD, FKBP5, C2CD3, NPBWR2, EDAR, ARID5B, GLUL, BMP4, DSG3, AFDN, GLI3, MAP2K3, RANBP2, LMBR1, PCDH7, EIF4G2, FGF7, SLC9A1, PIEZO2, ARHGEF4, KRT5, NPR3, RAB32, LINGO2, RSPO2, EIF2AK3, CYTH2, RYR1, DNAI7, PDE3A, ACVR2B, RPL27, BMP3, XBP1, NSMAF, PECR, RASA1, AAMP, UBE3C, HOXB13, RTKN2, GNAQ, MTHFD1, COL17A1, BMPR1B, GRTP1, TCF3, PTX3, ALDH9A1, SYCE1, PUM1, PCCB, COL19A1, EBF1, KCNAB1, XYLB, PRPF18, LTBP1, ALCAM, MEGF8, RXFP2, PAPPA, KIT, GPAM, POU2F1, ZNF521, CERS4, TNN, WIF1, DLG2, KPNA6, EPHA6, PTGER4, IQGAP3, LMO7, KCNJ14, CAT, KRT2, MTM1, SNTA1, PAX5, INTU, CMIP, MTTP, TBX2, MSRB3, TMEM45A, MSRA, FGD3, SPAG1, PARD3B, NF1, KHDRBS1, BTBD9, WASL, HIP1, KRT72, FGF6

Column: 41467_2020_16485_MOESM4_ESM.xlsx-Supp_Data_39-Unnamed_1
Caption: Deep resequencing of the 248 samples of wild and domestic sheep (Fig. **1**)  Supplementary Data 1-49
Genes (16): KRT74, XYLB, LEMD3, SGCZ, KRT72, BRCA2, TSHR, NRIP1, NSMAF, ARHGEF4, MSRB3, HOXD1, RXFP2, IQGAP3, BMPR1B, PDGFD

Column: 41467_2020_16485_MOESM4_ESM.xlsx-Supp_Data_42-Unnamed_6
Caption: Deep resequencing of the 248 samples of wild and domestic sheep (Fig. **1**)  Supplementary Data 1-49
Genes (50): ADAMTS12, DPM1, KLK9, PTPRD, LHX2, MMP17, JAK2, HTR3A, IMMP2L, PROKR1, MAP3K5, SH3GL2, GMDS, DTNA, PTPRC, TCF4, HELLS, CALCR, FOXC1, MACROD2, BCO2, PPM1L, ZDHHC17, RXFP1, ATM, FGF7, CTNND2, AKT3, TBC1D22A, SGTB, PDGFD, GPC6, DNER, CATSPERB, ARNT2, TIAM1, ZNF407, RPS6KA1, COL21A1, LINGO2, SENP6, FIGLA, SOAT1, MC1R, SEC16B, CNOT3, LDAH, PRDM5, ERBB4, BMPER

Column: 41467_2020_16485_MOESM4_ESM.xlsx-Supp_Data_48-Unnamed_5
Caption: Deep resequencing of the 248 samples of wild and domestic sheep (Fig. **1**)  Supplementary Data 1-49
Genes (25): ROBO2, HMGCS2, GRM3, GPC3, IRF2, BICC1, NOX4, PHGDH, LRRTM3, SMYD3, SETBP1, GLIS3, PDE11A, TENM1, FSHR, CSN1S1, CTNNA3, CD96, RXFP2, LRP1B, ZFAT, KDM3A, ZFP91, MACROD2, KCNN3
